Source: Rummagene, which extracts columns of genes from supplementary tables. Genes are given as human symbols even where the study used another organism, and not in the table's order.

Genes (18): AURKA, CAPNS1, CDK4, CLOCK, CTDSP1, CTNNB1, IQGAP1, MAPK14, MGMT, PIM1, PPP1R13L, RAB27A, ROCK1, SERP1, SMAD4, SOS1, STAT3, TEAD1
Column: 12943_2018_Article_911.nxml--Gene_symbol
Caption: Next, we further explored which signaling pathway might be affected by the circMMP9/miR-**1**  MiR-124 target genes in glioma searched in PubmedSMAD4MGMTCAPN4CDK4IQGAP1CTNNB1ROCK1SOS1CLOCKPPP1R13LRAB27ACTDSP1PIM1TEAD1MAPK14SERP1R-RASN-RASSTAT3AURKA

Paper: PMC6260852
